Paper: PMC3734509
Source: Rummagene, which extracts columns of genes from supplementary tables. Genes are given as human symbols even where the study used another organism, and not in the table's order.

Column: msb201336-s2.xlsx-STable_1B-Unnamed_4
Caption: Supplementary Table S1
Genes (143): ACACA ACADM ACADS ACOX1 ACOX2 ACSF2 AFP AKT1 AKT2 ALDOA ALDOB ALDOC APC ATF5 BAD CAB39 CAP1 CAP2 CBL CHUK CIP2A CPT1A CREB1 CRK CRTC1 CRTC2 DLD EIF3E EIF3L ELK1 ELK4 EPAS1 ETS2 EXOC7 FAS FGL1 FOS FOXA2 FOXC2 FOXO1 FXR1 FYN GRB2 GSK3A GSK3B HADHB HIF1A HMGCL HNF1A HNF4A IGFBP2 IKBKB INPP5D INPPL1 INSR IRS1 IRS2 IVD JAK1 JAK2 JAK3 JUN JUNB LEPR LMNB1 LRP6 MAPK8IP1 MCAT MCCC1 MCCC2 MFN1 MFN2 MGST1 MKNK1 MKNK2 MLST8 MOS MTOR MYC NFKB2 NFKBIB NR1H2 NR1H3 NUAK2 OTC OXSR1 PAK1 PAK2 PAK3 PDE3B PDK1 PGAM1 PGAM2 PGK1 PGK2 PGM1 PGM2 PHKG2 PIK3R2 POLDIP3 PPARA PPARD PPARG PPP1CA PPP1CB PPP1R3A PPP2R1A PTEN PYGB PYGL PYGM RAB10 RAF1 RASA3 RHEB RHOQ RPE RPTOR SDC4 SGK1 SH2B2 SHC1 SIRT1 SIRT2 SIRT3 SOCS3 SOS1 SOS2 SPAG1 SRF SRSF2 STAT3 STK11 TCEA2 TKT TKTL1 TKTL2 TRADD TRAF2 TRIP10 TSC2 VHL XBP1

Column: msb201336.pdf-5-FATTY_ACID_SYNTHESIS
Genes (10): ACACA ACSF2 FAS IVD MCCC1 MCCC2 PGM1 PGM2 PYGB PYGL
